Source: Rummagene, which extracts columns of genes from supplementary tables. Genes are given as human symbols even where the study used another organism, and not in the table's order.

Genes (239): ABHD17B, ACOT8, ACTA1, ACTC1, ACTR1A, ADRA1B, ADTRP, ANKRD6, ANO3, AP3M2, APMAP, ARHGAP28, ARHGEF28, ARL15, ARLN, ASCL2, ATOH7, ATP6V1C1, ATXN7, B3GALT6, BCKDK, BYSL, C1QL3, C1S, C1orf74, C2CD2L, CA10, CABYR, CCBE1, CCDC152, CCDC68, CCNL2, CCT7, CD83, CDH10, CDH8, CDH9, CENPF, CFHR3, CGREF1, CHCHD6, CHMP1A, CLEC4G, CLXN, CMTM4, CNTRL, COG5, CORO1A, CPNE6, CRIP2, CTC1, CTTNBP2, CUX1, DCAF4, DCUN1D5, DDAH1, DDX10, DHRS2, DIAPH3, DIS3L2, DLEU7, DPH2, DYRK2, DYRK3, ECHDC3, EEPD1, EFHC2, EIF6, ELL3, ERFE, EYA4, FAH, FAM110C, FAM13B, FAM241B, FBLIM1, FBXO44, FGD3, FHOD3, FIGNL2, FREM3, FSTL5, FZD1, FZR1, GARIN5A, GCNT1, GDA, GDF10, GGCT, GLRA3, GNB1L, GPR68, GPRIN1, GRIN3A, GSS, GUCA2B, HBZ, HDC, HRH1, IFT22, JAK2, KIF27, KIF5B, KLHDC8B, KLK10, LDOC1, LMAN2L, LRRC2, LRRC42, LY6H, LYN, MAP2K7, MBOAT7, MCTP1, ME3, MED8, MEIS3, MIF, MINAR1, MSANTD1, MTA3, MTAP, NDUFC2, NEDD4L, NELFE, NFKBIE, NIP7, NIPA1, NIT2, NOL4, NT5DC2, NT5DC3, OAZ3, OGG1, ONECUT1, OPRM1, ORC6, PCBP3, PCDH20, PDHB, PENK, PEX19, PHF13, PI4K2A, PLAAT1, PNMA8A, PNPLA3, POMGNT2, PPEF1, PPP1R16B, PRAF2, PRKCG, PSMC1, PTCHD1, PTDSS1, PTER, PTPRF, PTRH1, PTRH2, PUSL1, PWWP3B, PYCR1, PYCR3, RAB35, RAB36, RAPGEF6, RASL11B, RASSF4, RESF1, RGMB, RILPL2, RSPO3, RTP1, RUSF1, SCN3B, SEMA4F, SFTPD, SIRPA, SIRT3, SLC12A6, SLC16A2, SLC35A2, SLC35F2, SLC7A4, SLC8A2, SLN, SMAD3, SMIM29, SNTG2, SP5, SPATC1L, SPON2, SPPL3, SPRN, SRRD, SSTR1, ST3GAL6, STK17A, STOML1, STYK1, SVOP, SYT17, SZT2, TDRKH, TIMM50, TIMM8B, TM2D3, TMEM106C, TMEM108, TMEM130, TMEM208, TMEM53, TNFRSF14, TOM1L1, TPST1, TRIB3, TRIM27, TRMT10C, TRMT2B, TSPAN33, TSTD2, TTPAL, TUBB2A, TUBB4B, TUBB6, TXN, UBA52, UCHL1, UPF3A, UQCC3, VPS35, VPS37D, VSIG10L, VSTM2L, XYLT1, ZFP64, ZNF226, ZNF706, ZSCAN18
Column: Table_1.XLSX-Table_S4-Table_S5_PLS1_and_PLS1_differentially_expressed_genes_in_AIS_and_CIS

Genes (740): ABCB6, ABHD17B, ACAT2, ACOT2, ACOT8, ACTA1, ACTC1, ACTR1A, ACTR3B, ADGRB3, ADM, ADRA1B, ADTRP, AHRR, AKAP8, ALKAL2, ALKBH7, ANKFY1, ANKRD54, ANKRD6, ANKS3, ANO3, ANP32B, AP3B2, AP3M2, AP3S1, APIP, APMAP, ARHGAP28, ARHGDIG, ARHGEF25, ARHGEF28, ARL15, ARL3, ARLN, ARMCX2, ARPC1A, ARPC2, ARPC4, ASCL2, ASH2L, ATOH7, ATP2B2, ATP2B4, ATP2C2, ATP5ME, ATP5MF, ATP6V0A1, ATP6V0C, ATP6V1C1, ATP6V1G2, ATP8A2, ATP9A, B3GALNT1, B3GALT4, B3GALT6, B4GALT5, B4GAT1, B9D1, BABAM2, BAIAP3, BATF3, BBS12, BCAP31, BCKDK, BCL2A1, BEX1, BEX2, BEX3, BORCS7, BTBD9, BYSL, C11orf97, C16orf95, C1QL3, C1S, C1orf74, C2CD2L, C2orf80, CA10, CABYR, CALM3, CALML3, CBLN1, CCBE1, CCDC110, CCDC152, CCDC3, CCDC68, CCNH, CCNL2, CCT5, CCT7, CD6, CD83, CDC27, CDC34, CDC42SE2, CDH10, CDH8, CDKN2D, CDO1, CDYL, CDYL2, CELF5, CENPF, CENPP, CENPVL3, CENPW, CENPX, CFAP276, CFAP61, CFAP90, CFH, CFHR3, CGREF1, CHCHD6, CHFR, CHMP1A, CHPF2, CHST15, CISD3, CLBA1, CLEC4G, CLIP4, CLXN, CMSS1, CNR1, CNRIP1, CNTN1, COA6, COG5, COLEC11, COPG2, COPRS, CORO1A, CPNE6, CPNE7, CRABP1, CRIP2, CRTAP, CRYM, CTC1, CTNNA1, CTPS2, CUX1, CYB561, CYB5R1, CYP4X1, CYP4Z1, CYRIA, DACT2, DCAF11, DCAF4, DCP2, DCUN1D5, DDAH1, DDX10, DDX19B, DDX31, DGKB, DHDH, DHRS2, DHRS7B, DIS3L2, DKK3, DLEU7, DNAAF4, DNAAF5, DNAH2, DNAH5, DNAJC2, DNAJC5, DPCD, DPF1, DPH2, DPYSL4, DYNC1I1, DYRK2, DYRK3, DZIP3, E2F3, EBF4, EBNA1BP2, ECHDC3, EEIG2, EEPD1, EFHC2, EFNB3, EHMT1, EIF2D, EIF3K, EIF6, ELOB, EMC2, EMC3, ENC1, ENTPD6, ERFE, EXOC6, EXOSC7, EYA4, F12, FABP3, FADS3, FAM110C, FAM229B, FAM241B, FARSB, FASTKD1, FBXL4, FBXO2, FBXO44, FDPS, FGD3, FHOD3, FIGNL2, FKBP1A, FKBP1B, FLT1, FNDC11, FOS, FOXRED2, FREM3, FSTL1, FSTL5, FUCA1, FZD1, FZR1, GALNT14, GALNT17, GARIN5A, GCNT1, GDA, GDF10, GEMIN6, GFUS, GGCT, GGCX, GIGYF1, GLOD4, GLRA2, GLRA3, GLT1D1, GLT8D2, GMEB2, GNB1L, GNPTG, GOLPH3L, GPR155, GPR68, GPRIN1, GPRIN2, GRAMD2B, GRID2, GRIN3A, GRK6, GRM1, GRP, GRSF1, GSKIP, GSS, GUCA2B, HAT1, HBG1, HBQ1, HBZ, HDAC7, HDAC9, HDC, HECTD2, HECTD4, HMGCR, HPS5, HRH1, HSPH1, HTR7, IFT22, IGF1R, IL6ST, IMMT, INCENP, INPP5K, ISLR2, ITGB1, ITPRID2, ITSN2, JAK2, JAM2, JAZF1, JMJD1C, JPH3, JPT1, KCNB2, KCNG1, KCNJ12, KCNK1, KCNMB4, KCNN2, KIF27, KIF3C, KIF5B, KLF10, KLF8, KLHDC8B, KLHL25, KLHL35, KLK10, KRT86, LCA5, LCLAT1, LCMT2, LDAF1, LDHA, LDOC1, LIN7B, LMAN2L, LMO1, LMO3, LOC728392, LRRC2, LRRC42, LRRC73, LRRCC1, LSM4, LTA4H, LY6H, LYPD8, LYRM9, MACF1, MAEA, MAFG, MAGED1, MAGIX, MAN1A1, MANEAL, MANF, MAP2K4, MAP2K7, MBOAT7, MCM7, MCTP1, MDGA1, ME3, MED11, MED8, MEIS3, MESP1, MEST, METTL1, MFSD12, MGMT, MIF, MINAR1, MINDY2, MLLT11, MOB1B, MPC1, MPI, MPV17L2, MRPL28, MRPL37, MRPS25, MRPS35, MRTFB, MSANTD1, MTA3, MTAP, MTCH1, MXI1, MYH7, MYO16, NABP1, NACC1, NAT14, NAXE, NBDY, NCAM2, NCAPD2, NDUFA11, NDUFC2, NECTIN3, NEDD4L, NELFE, NELL2, NEUROD2, NFATC3, NFKBIE, NIP7, NIPA1, NIT2, NKD2, NLE1, NOL4, NOP16, NOP56, NOPCHAP1, NPDC1, NPTX2, NR4A3, NRCAM, NSFL1C, NSRP1, NT5DC2, NT5DC3, NTSR1, NUDT10, NUDT11, NUDT18, NUDT4, NUP85, OAZ3, OCRL, OGG1, OLR1, OMG, ONECUT1, OPRM1, ORC5, ORC6, PAIP2B, PASK, PCBP3, PCDH19, PCDH20, PCED1B, PCK2, PDHB, PDRG1, PENK, PEX14, PEX19, PGAP4, PGM2L1, PHF13, PHF24, PIGL, PIM2, PKIA, PLAAT1, PMPCB, PNCK, PNMA8A, PNPLA4, POC1A, POLR2L, POMGNT2, POP4, POU3F2, PPEF1, PPP1R14C, PPP1R16B, PPP2R5E, PPP3CB, PPP4R4, PRAF2, PRDM12, PRKAA2, PRKCD, PRKCG, PRPF40B, PRSS1, PRSS23, PSD3, PSEN2, PSENEN, PSMA6, PSMB1, PSMB3, PSMB4, PSMB7, PSMC1, PSMD1, PSORS1C1, PTCHD1, PTDSS1, PTER, PTGER3, PTPRD, PTPRF, PTRH1, PTRH2, PUSL1, PYCR1, PYCR3, QTGAL, RAB15, RAB27B, RAB35, RAB36, RAB3C, RAB40A, RABAC1, RAD18, RAD23B, RAP2B, RAPGEF6, RAPH1, RARS1, RASL10A, RASL11B, RASSF4, RBM12, RBM14, RBM39, RBM8A, RCC1L, RDH5, REEP5, RERG, RGMB, RHBDD2, RHOQ, RIIAD1, RILPL2, RIMBP2, RIT2, RITA1, RMI1, RNF213, ROCK1, RPAP3, RPGRIP1L, RPH3AL, RPL27A, RRP7A, RSPH14, RSPO3, RTL8A, RTL8C, RTN4R, RTN4RL1, RTN4RL2, RTP1, RUSF1, SAMTOR, SARNP, SATL1, SCAF11, SCARA3, SCARF1, SCFD1, SCGN, SCN3B, SCO2, SDCCAG8, SDK2, SEC61A2, SEMA4F, SERINC3, SESTD1, SETD2, SF3B3, SFTPD, SH2D5, SH3PXD2A, SH3RF1, SHISA9, SHISAL1, SIDT1, SIRPA, SIRT3, SKA2, SLA, SLC12A6, SLC16A2, SLC25A37, SLC30A3, SLC35A2, SLC35F2, SLC39A3, SLC67A1, SLC7A4, SLC7A6OS, SLC8A2, SLN, SLX9, SMAD3, SMAD5, SMARCC1, SMG8, SMG9, SMIM10L2A, SMIM29, SNAPC5, SNTG2, SNX10, SORBS1, SP5, SPACA9, SPATA6, SPATC1L, SPICE1, SPINT2, SPON2, SPPL3, SPRN, SPRYD7, SRPRB, SRRD, SRSF11, SRSF12, SSC4D, SSR2, SSTR1, SSTR2, STAMBP, STK17A, STMN2, STMP1, STOML1, STRAP, STX12, STX1A, STYK1, SUB1, SV2B, SVOP, SYP, SYT17, SYT5, SZT2, TAF9, TAFA1, TBC1D24, TBL2, TBPL1, TDRKH, TFPT, TG, THAP2, THAP4, THRA, TIMM10, TIMM50, TIMM8B, TLCD3A, TM2D3, TMEM106C, TMEM108, TMEM130, TMEM141, TMEM158, TMEM17, TMEM18, TMEM208, TMEM263, TMEM53, TMEM63C, TMEM70, TMSB10, TMTC3, TMTC4, TNFRSF14, TNS1, TOM1L1, TOMM5, TPI1, TPST1, TPX2, TRAPPC2L, TRIB3, TRIM27, TRMT10C, TRMT2B, TRUB1, TSC22D1, TSFM, TSPAN33, TSTD1, TSTD2, TTPAL, TUBA3C, TUBA4A, TUBA4B, TUBB2A, TUBB3, TUBB4B, TUBB6, TUBB8, TUBB8B, TUBD1, TUNAR, TXLNB, TXN, TXNL1, TXNL4A, UBA52, UBE2E2, UBE2S, UBE2Z, UBL5, UCHL1, UHMK1, UPF3A, UQCC3, UQCC5, USF2, USP16, USP35, USP39, VAV1, VEZF1, VIT, VPS26B, VPS35, VPS37D, VSIG10L, VSTM2L, VWC2, WDR17, WDR25, WDR54, WDR7, WIPI2, WNT3, WNT5A, WWP2, XAF1, XK, XKR4, XYLT1, YIPF1, YJEFN3, YPEL5, YTHDF2, YWHAG, YWHAH, ZBTB47, ZC2HC1A, ZCCHC9, ZFP64, ZNF146, ZNF226, ZNF239, ZNF385A, ZNF681, ZNF706, ZNRD2, ZSCAN18
Column: Table_1.XLSX-Table_S4-Unnamed_4

Genes (223): ABHD17B, ACOT8, ACTA1, ACTC1, ACTR1A, ADRA1B, ADTRP, ANKRD6, ANO3, AP3M2, APMAP, ARHGAP28, ARHGEF28, ARL15, ARLN, ASCL2, ATOH7, ATP6V1C1, B3GALT6, BCKDK, BYSL, C1QL3, C1S, C1orf74, C2CD2L, CA10, CABYR, CCBE1, CCDC152, CCDC68, CCNL2, CCT7, CD83, CDH10, CDH8, CENPF, CFHR3, CGREF1, CHCHD6, CHMP1A, CLEC4G, CLXN, COG5, CORO1A, CPNE6, CRIP2, CTC1, CUX1, DCAF4, DCUN1D5, DDAH1, DDX10, DHRS2, DIS3L2, DLEU7, DPH2, DYRK2, DYRK3, ECHDC3, EEPD1, EFHC2, EIF6, ERFE, EYA4, FAM110C, FAM241B, FBXO44, FGD3, FHOD3, FIGNL2, FREM3, FSTL5, FZD1, FZR1, GARIN5A, GCNT1, GDA, GDF10, GGCT, GLRA3, GNB1L, GPR68, GPRIN1, GRIN3A, GSS, GUCA2B, HBZ, HDC, HRH1, IFT22, JAK2, KIF27, KIF5B, KLHDC8B, KLK10, LDOC1, LMAN2L, LRRC2, LRRC42, LY6H, MAP2K7, MBOAT7, MCTP1, ME3, MED8, MEIS3, MIF, MINAR1, MSANTD1, MTA3, MTAP, NDUFC2, NEDD4L, NELFE, NFKBIE, NIP7, NIPA1, NIT2, NOL4, NT5DC2, NT5DC3, OAZ3, OGG1, ONECUT1, OPRM1, ORC6, PCBP3, PCDH20, PDHB, PENK, PEX19, PHF13, PLAAT1, PNMA8A, POMGNT2, PPEF1, PPP1R16B, PRAF2, PRKCG, PSMC1, PTCHD1, PTDSS1, PTER, PTPRF, PTRH1, PTRH2, PUSL1, PYCR1, PYCR3, RAB35, RAB36, RAPGEF6, RASL11B, RASSF4, RGMB, RILPL2, RSPO3, RTP1, RUSF1, SCN3B, SEMA4F, SFTPD, SIRPA, SIRT3, SLC12A6, SLC16A2, SLC35A2, SLC35F2, SLC7A4, SLC8A2, SLN, SMAD3, SMIM29, SNTG2, SP5, SPATC1L, SPON2, SPPL3, SPRN, SRRD, SSTR1, STK17A, STOML1, STYK1, SVOP, SYT17, SZT2, TDRKH, TIMM50, TIMM8B, TM2D3, TMEM106C, TMEM108, TMEM130, TMEM208, TMEM53, TNFRSF14, TOM1L1, TPST1, TRIB3, TRIM27, TRMT10C, TRMT2B, TSPAN33, TSTD2, TTPAL, TUBB2A, TUBB4B, TUBB6, TXN, UBA52, UCHL1, UPF3A, UQCC3, VPS35, VPS37D, VSIG10L, VSTM2L, XYLT1, ZFP64, ZNF226, ZNF706, ZSCAN18
Column: Table_1.XLSX-Table_S5-Table_S5_Associations_between_overlapping_gene_expression_and_case_control_t_values_in_AIS_and_CIS

Genes (224): ABHD17B, ACOT8, ACTA1, ACTC1, ACTR1A, ADRA1B, ADTRP, ANKRD6, ANO3, AP3M2, APMAP, ARHGAP28, ARHGEF28, ARL15, ARLN, ASCL2, ATOH7, ATP6V1C1, B3GALT6, BCKDK, BYSL, C1QL3, C1S, C1orf74, C2CD2L, CA10, CABYR, CCBE1, CCDC152, CCDC68, CCNL2, CCT7, CD83, CDH10, CDH8, CENPF, CFHR3, CGREF1, CHCHD6, CHMP1A, CISH, CLEC4G, CLXN, COG5, CORO1A, CPNE6, CRIP2, CTC1, CUX1, DCAF4, DCUN1D5, DDAH1, DDX10, DHRS2, DIS3L2, DLEU7, DPH2, DYRK2, DYRK3, ECHDC3, EEPD1, EFHC2, EIF6, ERFE, EYA4, FAM110C, FAM241B, FBXO44, FGD3, FHOD3, FIGNL2, FREM3, FSTL5, FZD1, FZR1, GARIN5A, GCNT1, GDA, GDF10, GGCT, GLRA3, GNB1L, GPR68, GPRIN1, GRIN3A, GSS, GUCA2B, HBZ, HDC, HRH1, IFT22, JAK2, KIF27, KIF5B, KLHDC8B, KLK10, LDOC1, LMAN2L, LRRC2, LRRC42, LY6H, MAP2K7, MBOAT7, MCTP1, ME3, MED8, MEIS3, MIF, MINAR1, MSANTD1, MTA3, MTAP, NDUFC2, NEDD4L, NELFE, NFKBIE, NIP7, NIPA1, NIT2, NOL4, NT5DC2, NT5DC3, OAZ3, OGG1, ONECUT1, OPRM1, ORC6, PCBP3, PCDH20, PDHB, PENK, PEX19, PHF13, PLAAT1, PNMA8A, POMGNT2, PPEF1, PPP1R16B, PRAF2, PRKCG, PSMC1, PTCHD1, PTDSS1, PTER, PTPRF, PTRH1, PTRH2, PUSL1, PYCR1, PYCR3, RAB35, RAB36, RAPGEF6, RASL11B, RASSF4, RGMB, RILPL2, RSPO3, RTP1, RUSF1, SCN3B, SEMA4F, SFTPD, SIRPA, SIRT3, SLC12A6, SLC16A2, SLC35A2, SLC35F2, SLC7A4, SLC8A2, SLN, SMAD3, SMIM29, SNTG2, SP5, SPATC1L, SPON2, SPPL3, SPRN, SRRD, SSTR1, STK17A, STOML1, STYK1, SVOP, SYT17, SZT2, TDRKH, TIMM50, TIMM8B, TM2D3, TMEM106C, TMEM108, TMEM130, TMEM208, TMEM53, TNFRSF14, TOM1L1, TPST1, TRIB3, TRIM27, TRMT10C, TRMT2B, TSPAN33, TSTD2, TTPAL, TUBB2A, TUBB4B, TUBB6, TXN, UBA52, UCHL1, UPF3A, UQCC3, VPS35, VPS37D, VSIG10L, VSTM2L, XYLT1, ZFP64, ZNF226, ZNF706, ZSCAN18
Column: Table_1.XLSX-Table_S5-Unnamed_3

Paper: PMC12675935
